Paper: PMC10726828
Gene lists read by software from the paper's tables and supplementary files (Rummagene). Names were converted to human gene symbols, whatever the organism studied; row order is not kept.

Column: BRB3-13-e3296-s001.docx-1-Nearby_gene
Caption: TH measure of specific regions, regardless of the total brain SA and TH. Table **S1**  Table_S1 Descriptions of study cohorts participating in Grasby's study.Table_S2 Eleven instrumental SNPs represent genetically predicted selenium levels  Click here for additional data file
Genes (6): ARSB, CBS, BHMT2, HOMER1, DMGDH, BHMT
